Paper: PMC11772163
Source: Rummagene, which extracts columns of genes from supplementary tables. Genes are given as human symbols even where the study used another organism, and not in the table's order.

Column: fphar-15-1516469.nxml-TABLE_1-Drug
Genes (10): ABCB1, C8orf34, GSTP1, MTHFR, NQO1, SEMA3C, SLCO1B1, TYMS, UMPS, XRCC1
